Gene lists read by software from the paper's tables and supplementary files (Rummagene). Names were converted to human gene symbols, whatever the organism studied; row order is not kept.

Genes (710): ABAT, ABCB1, ABCC1, ABCG2, ABL1, ACACB, ACE, ACHE, ACP1, ACVR1, ACVR1B, ACVR2B, ACVRL1, ADAM10, ADAM17, ADAM9, ADAMTS4, ADAMTS5, ADCY1, ADCY10, ADCY5, ADORA1, ADORA2A, ADORA2B, ADORA3, ADRA1A, ADRA1B, ADRA1D, ADRA2A, ADRA2B, ADRA2C, ADRB3, AGPAT2, AGTR1, AGTR2, AHR, AKR1A1, AKR1B1, AKR1B10, AKR1C2, AKR1C3, AKR1C4, AKT1, ALB, ALDH1A1, ALDH2, ALDH3A1, ALK, ALOX12, ALOX15, ALOX15B, ALOX5, ALOX5AP, ALPG, ALPL, AMY1A, ANPEP, APEX1, APP, AR, ARG1, ASAH1, ASF1A, ATM, AURKA, AURKB, AURKC, AVPR1A, AVPR2, AXL, BACE1, BACE2, BAD, BAZ2A, BAZ2B, BCAT1, BCHE, BCL2, BCL2A1, BCL2L1, BDKRB1, BDKRB2, BIRC2, BLK, BMP1, BMP4, BMX, BRAF, BRD2, BRD3, BRD4, BRPF1, BTK, C1R, C5AR1, CA1, CA12, CA13, CA14, CA2, CA3, CA4, CA5A, CA5B, CA6, CA7, CA9, CALM1, CAMK2B, CAMK2D, CAMKK2, CAPN1, CASP3, CASP6, CASP7, CASR, CBFB, CBR1, CCNA2, CCNB3, CCNC, CCND1, CCND3, CCNE1, CCNE2, CCR1, CCR3, CD38, CDC25A, CDC25B, CDC25C, CDC42BPB, CDC42BPG, CDC7, CDK1, CDK2, CDK4, CDK5, CDK5R1, CDK6, CDK7, CDK8, CDK9, CECR2, CES1, CES2, CETP, CFD, CFTR, CHEK1, CHEK2, CHRM1, CHRM3, CHRM5, CHRNA3, CHRNA4, CHRNA7, CISD1, CIT, CLK1, CLK2, CLK3, CLK4, CMA1, CNR1, CNR2, COMT, COQ8B, COXFA4, CRHR1, CSF1R, CSK, CSNK1A1, CSNK1A1L, CSNK1D, CSNK1E, CSNK1G1, CSNK2A1, CTRC, CTSB, CTSC, CTSD, CTSG, CTSK, CTSL, CTSS, CTSV, CXCR1, CXCR2, CXCR4, CYP11B1, CYP11B2, CYP17A1, CYP19A1, CYP1A1, CYP1A2, CYP1B1, CYP24A1, CYP2C19, CYP2C9, CYP2D6, CYP3A4, CYP51A1, DAO, DAPK1, DBF4, DCTPP1, DDAH1, DDR1, DDR2, DGAT1, DHFR, DHODH, DNM1, DNMT1, DPP4, DPP7, DPP8, DRD1, DRD2, DRD3, DRD4, DRD5, DUSP1, DUSP3, DYRK1A, DYRK1B, DYRK2, DYRK3, EBP, ECE2, EDNRA, EEF2K, EGFR, EGLN1, EIF2AK2, ELANE, ENPP2, EP300, EPAS1, EPHA1, EPHA2, EPHA3, EPHA4, EPHA5, EPHA6, EPHB2, EPHB3, EPHB4, EPHX1, EPHX2, ERBB2, ERBB4, ERCC5, ERN1, ESR1, ESR2, ESRRA, ESRRB, ESRRG, EZR, F10, F2, F3, F9, FAAH, FABP1, FADS1, FAP, FBP1, FCER2, FEN1, FFAR1, FGFR1, FGFR3, FGR, FLT1, FLT3, FLT4, FNTA, FOS, FPR1, FRK, FTO, FUT4, FUT7, FYN, GAA, GABRA1, GABRA2, GABRA3, GABRA5, GABRB3, GAK, GALR3, GAPDH, GCGR, GCK, GLI1, GLI2, GLO1, GPER1, GPR139, GPR18, GPR35, GPR55, GPR84, GRIA1, GRIN1, GRK2, GRK6, GRK7, GRM1, GRM2, GRM4, GRM5, GSK3A, GSK3B, GSTA1, GSTM2, GSTP1, GUSB, HCK, HCRTR1, HCRTR2, HDAC1, HDAC10, HDAC11, HDAC2, HDAC3, HDAC4, HDAC5, HDAC6, HDAC7, HDAC8, HDAC9, HIF1A, HIPK4, HMGCR, HMOX1, HNF4A, HPGD, HPGDS, HRH1, HRH3, HRH4, HSD11B1, HSD17B1, HSD17B14, HSD17B2, HSD17B3, HSP90AA1, HSP90AB1, HSP90B1, HTR1A, HTR2A, HTR2B, HTR2C, HTR3A, HTR6, HTR7, HTT, ICAM1, IDE, IDO1, IGF1R, IGFBP1, IGFBP2, IGFBP3, IGFBP4, IGFBP5, IGFBP6, IKBKB, ILK, IMPDH1, IMPDH2, INSR, INSRR, IRAK4, ITK, JAK1, JAK2, JAK3, JUN, KAT2B, KCNA3, KCNA5, KCNH2, KCNMA1, KDM1A, KDM4C, KDM4E, KDM5A, KDM5B, KDR, KIF11, KIT, KLK1, KLK2, KLKB1, KMT5A, LATS2, LCK, LDHA, LIMK1, LIMK2, LNPEP, LRRK2, LTB4R, LYN, LYPLA1, LYPLA2, MAOA, MAOB, MAP2, MAP2K1, MAP2K2, MAP3K14, MAP3K5, MAP3K7, MAP4K4, MAPK1, MAPK10, MAPK11, MAPK12, MAPK14, MAPK15, MAPK3, MAPK8, MAPK9, MAPKAPK2, MAPKAPK5, MAPT, MARK1, MB, MCHR1, MCL1, MDM2, MELK, MEN1, MERTK, MET, METAP1, METAP2, MGAM, MIF, MKNK1, MKNK2, MME, MMP1, MMP12, MMP13, MMP14, MMP15, MMP16, MMP2, MMP25, MMP26, MMP3, MMP7, MMP8, MMP9, MPG, MPI, MPO, MT-CO2, MT-ND4, MTNR1A, MTNR1B, MTOR, MYLK, NAAA, NAE1, NAT1, NCOR1, NCOR2, NEK1, NEK2, NEK6, NLK, NOS1, NOS2, NOS3, NOX1, NOX4, NPY5R, NQO1, NQO2, NR1D1, NR1H3, NR1H4, NR1I3, NR3C1, NR3C2, NTRK1, NTRK2, NUAK1, ODC1, OPRD1, OPRM1, P2RX7, P2RY12, PAK1, PAK4, PARP1, PARP2, PARP3, PASK, PCSK7, PDE10A, PDE2A, PDE4A, PDE4B, PDE4C, PDE4D, PDE5A, PDE7A, PDF, PDGFRA, PDGFRB, PDK1, PDPK1, PFKFB3, PFKFB4, PGD, PGF, PGGT1B, PGK1, PGR, PHLPP1, PHLPP2, PHOSPHO1, PI4KB, PIK3C2G, PIK3CA, PIK3CB, PIK3CD, PIK3CG, PIK3R1, PIM1, PIM2, PIM3, PIP4K2C, PITRM1, PKN1, PLA2G10, PLA2G1B, PLA2G2A, PLA2G4A, PLA2G5, PLA2G7, PLAA, PLAT, PLAU, PLEC, PLG, PLK1, PLK2, PLK4, PMM2, PNMT, PNP, POLA1, POLB, PPARA, PPARD, PPARG, PPIA, PPP5C, PREP, PRF1, PRKACA, PRKACB, PRKCA, PRKCD, PRKCG, PRKCH, PRKCZ, PRKD1, PRKDC, PRMT1, PSEN1, PSEN2, PSMB1, PTGER1, PTGER2, PTGER3, PTGER4, PTGFR, PTGS1, PTGS2, PTK2, PTK2B, PTK6, PTPN1, PTPN11, PTPRS, PYGL, QDPR, QPCT, RAC1, RAF1, RCOR1, RELA, RET, RGS4, RIPK2, ROCK1, ROCK2, ROS1, RPS27, RPS6KA1, RPS6KA2, RPS6KA3, RPS6KA5, RPS6KA6, RPS6KB1, RPS6KB2, RXRA, S1PR2, S1PR5, SAE1, SCD, SCN2A, SELE, SELP, SERPINA6, SERPINE1, SFRP1, SGK1, SHBG, SIGMAR1, SIRT1, SIRT2, SLC22A12, SLC5A1, SLC5A2, SLC6A2, SLC6A3, SLC6A4, SLC9A1, SLK, SNCA, SORD, SPHK1, SPHK2, SQLE, SRC, SRD5A1, ST3GAL3, ST6GAL1, STAT1, STAT3, STAT6, STK32B, STK36, STS, SYK, TAAR1, TACR1, TACR2, TAOK2, TAS2R31, TBK1, TBXA2R, TBXAS1, TERT, TGFB1, TGFBR1, TGM2, THRA, THRB, TK2, TKT, TLR9, TMIGD3, TNF, TNFRSF1A, TNIK, TNKS, TNKS2, TNNC1, TOP1, TOP2A, TPMT, TRAP1, TRPA1, TRPM8, TRPV1, TSPO, TTK, TTL, TTR, TUBB1, TUBB3, TXK, TYMS, TYR, TYRO3, UPP1, VCAM1, VCP, VDR, VEGFA, WEE1, WNT3A, XDH, XIAP, YES1, YWHAG
Column: 13048_2025_1685_MOESM2_ESM.xls-Sheet1-target_gene

Genes (407): ABCB1, ABCC1, ABCG2, ABL1, ACE, ACHE, ACP1, ACVR1, ACVR1B, ACVR2B, ACVRL1, ADAM10, ADAM17, ADAMTS4, ADAMTS5, ADCY10, ADCY5, ADORA1, ADORA2A, ADRA1A, ADRA1B, ADRA1D, ADRA2A, ADRA2B, ADRB3, AGPAT2, AGTR1, AGTR2, AHR, AKR1B1, AKR1C2, AKR1C3, AKT1, ALB, ALDH3A1, ALK, ALPG, ALPL, ANPEP, APEX1, APP, AR, ATM, AURKA, AVPR1A, AVPR2, AXL, BCAT1, BCHE, BCL2, BCL2A1, BCL2L1, BDKRB1, BDKRB2, BIRC2, BLK, BMP1, BMP4, BRAF, BRD2, BRD4, BTK, CA2, CA4, CA7, CALM1, CAMK2D, CAMKK2, CAPN1, CASP3, CASP7, CASR, CCNA2, CCND1, CCND3, CCNE1, CCNE2, CCR3, CD38, CDC25A, CDC25C, CDK1, CDK2, CDK4, CDK5, CDK9, CECR2, CES1, CES2, CETP, CFD, CFTR, CHEK1, CHEK2, CHRM3, CHRNA3, CHRNA7, CLK1, CNR1, COMT, COQ8B, CRHR1, CSF1R, CSNK1A1L, CSNK1D, CSNK1E, CSNK2A1, CTRC, CTSB, CTSC, CTSD, CTSK, CXCR1, CXCR2, CXCR4, CYP11B1, CYP11B2, CYP17A1, CYP19A1, CYP1A1, CYP1A2, CYP1B1, CYP24A1, CYP2C19, CYP2C9, CYP2D6, CYP3A4, CYP51A1, DAPK1, DDAH1, DDR2, DGAT1, DNM1, DNMT1, DPP4, DRD1, DRD2, DRD3, DRD5, DYRK1A, EBP, EDNRA, EEF2K, EGFR, EIF2AK2, ELANE, EP300, EPAS1, EPHA4, EPHA5, EPHB2, EPHX1, EPHX2, ERBB2, ERBB4, ERCC5, ESR1, ESR2, EZR, F2, F3, FAAH, FABP1, FADS1, FAP, FBP1, FEN1, FFAR1, FGFR1, FGR, FLT1, FLT4, FNTA, FOS, FTO, FUT7, GAA, GABRA1, GAPDH, GCK, GLI1, GLI2, GPER1, GPR35, GRIA1, GRK2, GRM5, GSK3A, GSK3B, GSTA1, GSTP1, GUSB, HDAC1, HDAC3, HDAC4, HDAC5, HDAC6, HDAC8, HDAC9, HIF1A, HMGCR, HMOX1, HNF4A, HPGD, HPGDS, HRH3, HSD11B1, HSD17B1, HSD17B2, HSD17B3, HSP90AA1, HSP90B1, HTR1A, HTR2A, HTR2B, HTR2C, HTT, ICAM1, IDE, IDO1, IGF1R, IGFBP1, IGFBP2, IGFBP3, IGFBP4, IGFBP5, IGFBP6, ILK, IMPDH1, INSR, INSRR, ITK, JAK2, JUN, KAT2B, KCNA5, KCNH2, KDR, KIF11, KIT, KLKB1, LATS2, LIMK1, LIMK2, LNPEP, LYN, MAOA, MAOB, MAP2, MAP4K4, MAPK1, MAPK10, MAPK14, MAPK3, MAPK8, MAPK9, MB, MCHR1, MDM2, MEN1, MERTK, MET, MGAM, MIF, MMP1, MMP13, MMP14, MMP2, MMP26, MMP7, MMP8, MMP9, MPG, MPO, MTNR1A, MTNR1B, MTOR, MYLK, NCOR1, NEK1, NEK2, NEK6, NOS1, NOS2, NOS3, NPY5R, NQO1, NR1H3, NR3C1, NR3C2, ODC1, OPRD1, OPRM1, P2RX7, PARP1, PASK, PDE4A, PDE4C, PDE5A, PDGFRA, PDK1, PDPK1, PGD, PGF, PGK1, PGR, PIK3CA, PIK3CB, PIK3CD, PIK3CG, PIK3R1, PIP4K2C, PLA2G10, PLA2G1B, PLA2G4A, PLA2G7, PLAT, PLAU, PLG, PLK1, PMM2, PPARA, PPARD, PPARG, PPIA, PPP5C, PRF1, PRKACA, PRKACB, PRKCA, PRKCD, PRKCG, PRKCZ, PRKD1, PRKDC, PSEN1, PSEN2, PSMB1, PTGER2, PTGER3, PTGS1, PTGS2, PTK2, PTK2B, PTPN1, PTPN11, PTPRS, PYGL, QDPR, QPCT, RAC1, RAF1, RCOR1, RELA, RET, ROCK1, ROCK2, ROS1, RPS6KB1, RPS6KB2, RXRA, SAE1, SCD, SCN2A, SELE, SELP, SERPINA6, SERPINE1, SHBG, SIRT1, SLC22A12, SLC5A2, SLC6A2, SLC6A3, SLC6A4, SLC9A1, SPHK1, SQLE, SRC, SRD5A1, STAT1, STAT3, STAT6, STS, SYK, TACR1, TGFB1, TGFBR1, THRB, TKT, TNF, TOP1, TOP2A, TPMT, TRAP1, TRPM8, TRPV1, TTK, TTR, TUBB3, VCAM1, VDR, VEGFA, WNT3A, XDH, XIAP, YWHAG
Column: 13048_2025_1685_MOESM4_ESM.xls-Sheet1-RD_target_genes_for_PCOS-IR

Paper: PMC12102831
